Source: Rummagene, which extracts columns of genes from supplementary tables. Genes are given as human symbols even where the study used another organism, and not in the table's order.

Genes (7): MT-ATP6, MT-ATP8, MT-CO1, MT-CYB, MT-ND4, MT-ND5, MT-ND6
Column: 12890_2021_Article_1791.nxml--Gene
Caption: In this study, a total of 1945 mutations and **2**  Comparison of variant frequencies between HAPE and non-HAPE groupsORTRNFCOX1ATP8ATP6ND4ND5ND6CYTB

Genes (14): MT-ATP6, MT-ATP8, MT-CO1, MT-CO2, MT-CO3, MT-CYB, MT-ND1, MT-ND2, MT-ND3, MT-ND4, MT-ND4L, MT-ND5, MT-ND6, TRNP1
Column: 12890_2021_1791_MOESM3_ESM.xlsx-non-HAPE_sequences-Gene_symbol; 12890_2021_1791_MOESM3_ESM.xlsx-non-HAPE_curated-Gene_symbol; 12890_2021_1791_MOESM3_ESM.xlsx-non-HAPE_summary-Gene_symbol
Caption: sequenced using the Illumina platform. Nearly 92% of total data generated a Q > **3**  Additional file 3: The mtDNA sequences results of all the non-HAPE persons

Paper: PMC8881820
